Gene lists read by software from the paper's tables and supplementary files (Rummagene). Names were converted to human gene symbols, whatever the organism studied; row order is not kept.

Genes (17): TLR4, OSMR, IL6, SOCS3, PTX3, NLRP3, SERPING1, CP, CD14, EMP2, NLRP1, GFAP, TIMP1, C3, TLR2, IL6R, AQP4
Column: jciinsight-9-163359-s243.pdf-1-Primer_ID

Genes (228): PTPRC, IL21R, SHLD2, RELA, DNAJB9, HLA-DMB, CLCF1, BCL3, CD226, SUPT6H, TCIRG1, FOXJ1, CSMD3, POLQ, TRAF2, JAK2, HMCES, XRCC4, KMT5B, THOC1, CLU, SERPING1, ADAMTS3, FCER1G, PID1, ERCC1, CD55, EXO1, HLA-DQA1, SMAD4, MYO1C, GFI1, RNF168, FLT4, C3, CARD9, SANBR, GAS1, ATAD5, YAP1, UNG, CFB, RIF1, TNFSF4, CTSL, MFAP4, TREX1, SLC15A4, XBP1, PHB2, CADM4, MYD88, SELPLG, C5, MAPK14, MAPKAPK2, APLF, NRP1, EGR3, B2M, SAMHD1, CD40, PAXIP1, LGMN, RIPK1, SWAP70, ATP2B4, TRAF3IP2, AQP4, CD74, CYREN, TNFSF13, A2M, PIK3CB, KMT5C, PRKCD, EXOSC3, SEMA6A, BCL10, CALR, IL6ST, IL12A, CCR6, SUSD4, BCL6, SPHK1, ST3GAL6, TMBIM6, IRF7, CITED1, CTSS, C1RL, FOXC1, MASP2, MASP1, DNM2, TLR9, ROBO1, CFI, ZP3, PRKD1, HLA-DPB1, HLA-E, C2, ST18, CHI3L1, HLA-DMA, CD28, NSD2, MSH3, AKT1, GPI, HLA-DQB1, LIG4, TAPBP, CFP, VEGFB, DAB2IP, ADAMTS12, CTNNBL1, PDIA3, SRC, HLA-DRA, COLEC10, PRKD2, PTPN2, JAK1, CD81, SBNO2, CFH, STAT3, MCM3AP, PTP4A3, EPHB2, MLH1, TCF3, HLA-DRB1, TAPBPL, PIKFYVE, PIK3CD, CTSD, CCBE1, NDFIP1, PTPRT, FER, FOXP3, CD63, NFKB1, HLA-DQA2, PKN1, NBN, STAT6, IL27RA, INPP5D, SMOC2, RBP4, IL4R, C1S, NOTCH1, RAMP2, IL33, PIK3CA, GAB1, HLA-DPA1, CD59, NR4A1, HSPD1, EXOSC6, PDGFRB, NRP2, IFI30, MT1G, VEGFC, C4A, C4B, PHB1, CTSV, ANXA1, IL13RA2, ERN1, MSH2, IL6R, RNF8, HPX, PARP3, HLA-DOA, CTSF, CTR9, TP53BP1, SPRY2, HSPB1, NHEJ1, MAP2K3, YY1, IL6, NECTIN2, C1R, STX4, KDR, DLL1, CD70, ITGB1BP1, PMS2, C8G, VEGFA, POLL, PGF, CGAS, VAMP3, CD46, NUS1, SHLD1, TSPAN12, PDGFRA, IL1B, C1QBP, PRKDC, MSH6, XDH, CEBPA, JCAD, TFRC, MAD2L2, HLA-DRB5, TRAF6, VCAM1, POLB, TGFB1
Column: jciinsight-9-163359-s244.xlsx-Ann_enrich_map_selected_clus-Symbol

Paper: PMC10967472
